Paper: PMC4008360
Source: Rummagene, which extracts columns of genes from supplementary tables. Genes are given as human symbols even where the study used another organism, and not in the table's order.

Column: 1471-2164-14-757-S2.xls-miRNA_target_mRNA-Unnamed_6; 1471-2164-14-757-S2.xls-miRNA_Target_Genes-GeneSymbol
Caption: used IPA pathway analysis software to perform target predication and functional analysis of the **2**  Additional file 2: Table S2The integrated analysis for miRNA microarray and mRNA microarray  Click here for file
Genes (203): TRAPPC14 RAB6A PHKA1 MED12L FGF12 CBX3 ZBTB41 BACE2 SMAP1 KCMF1 NTN5 EAF1 INSYN2A LPCAT1 ZDHHC7 ZBBX ARL5B KCTD5 PPAT TBC1D4 TP63 CYP26A1 ZNF654 NGFR ANKRD34A DUOX2 SPP1 H2AZ2 TMEM38B FAT3 CTHRC1 PPM1H UBQLN1 PNPT1 NRN1 E2F3 KDM7A NCBP1 CDR2L DOCK10 UBXN2B DIP2B ITGA6 CXCL14 BCAP29 PRRC1 UBE2H NAV3 SKIDA1 LRRC8D RAN ETV5 NAA50 PNO1 TLK1 LYPLA2 AVEN FNBP1L RFC3 PYGB MARVELD2 SNAP29 FOXN3 GCC1 F5 TNFRSF10A KRAS THUMPD3 PARD6B CPA6 ZNF800 CBX7 PRMT6 ITGA2 BCCIP MDH2 KCNMB1 CREBRF DEPDC1B ATP11A UBE2NL ZNF823 PAG1 EZR BTBD10 PHF14 SLC5A11 NFE2L3 NIPA2 ARHGAP18 CAPRIN1 MIA3 TRPM6 FRAS1 DAPK1 CSNK1G3 AMMECR1 ZNF277 ECT2 NLN PDE3B CCT5 UBE2E2 TOPBP1 RRM2 PBRM1 SS18L1 TACC1 VDR MYO1E FAM234B CYRIB ITGB3 UBE2E3 ATP2B1 E2F5 HIVEP1 SLC4A4 MRS2 CPSF6 EOGT GTPBP10 SATB1 HEMK2 VKORC1L1 TFDP1 TDRD9 TSPAN13 PRELID3B DNAJC19 PFDN4 SLC14A1 DBF4 ZMYND8 TSPAN14 NHLH2 FBXL14 CHI3L1 RALA WSB2 TBC1D12 YWHAG ZNRF3 CEP63 HIPK2 PIGW SHANK3 BHLHE22 SLC25A16 SOD2 SPRY3 RBM15B PARP1 SNX18 TPRKB CCDC34 TOX3 NTNG1 PDCD2L STK35 NIN DPP4 ENTPD5 CSPG4 PCDH9 STX6 FAM199X MAB21L2 HOOK1 PABIR2 DGKH MRPS7 IPPK AVL9 TDG C1orf53 ZBED4 ZFYVE16 HMGB3 CACUL1 PLEKHA7 ZC3H8 PSME4 CDON OLA1 PPIF RAD51AP1 S100A12 VMA21 ST7 DSC2 PRR16 ICMT LMTK2 PCLO ATG3 POLR1F FLVCR1 ABHD17B TOP1 ARRDC4 KLHL18 NAA15
